Gene lists read by software from the paper's tables and supplementary files (Rummagene). Names were converted to human gene symbols, whatever the organism studied; row order is not kept.

Genes (5): HAUS3, MMP11, DENND2B, ERMAP, SDCBP
Column: 41598_2019_Article_42170.nxml--Sample; 41598_2019_Article_42170.nxml--Sample_name

Paper: PMC6453891
